Paper: PMC3492333
Gene lists read by software from the paper's tables and supplementary files (Rummagene). Names were converted to human gene symbols, whatever the organism studied; row order is not kept.

Column: pone.0048289.pdf-3-Unnamed_1
Genes (8): C12orf57 C2 C3 C4A C5 C6 C7 C9
